Paper: PMC5298345 (part 1 of 3)
Source: Rummagene, which extracts columns of genes from supplementary tables. Genes are given as human symbols even where the study used another organism, and not in the table's order.

Column: ppat.1006151.s003.xlsx-S3_worksheet_1-Gene_Name
Caption: proteome using the proteomic quantification tool MaxQuant (all identified protein quantities are listed in **S3 Data**)  Neutrophil-enriched proteomic datasets for fractions derived from extractions of 13 UP samples to assess NET formation in UTI cases.(XLSX)  Click here for additional data file
Genes (2078): ARHGAP15, PPP6R1, CYP4F22, C19orf38, PTGES3, UBE2N, RPL14, HP, SIPA1, DDTL, NF1, PAXX, HSD17B12, DDRGK1, S100A6, PSMC6, PCYOX1, TMED5, RPS14, JCHAIN, SFPQ, SLC25A11, KRTAP2-2, ENSA, RBM39, NCSTN, H1-5, MT-ATP6, EEF1B2, AKR1D1, SNRPA1, PSMB10, HNRNPF, SNX5, PRDX3, ACIN1, DOK3, SPNS1, DCPS, SH3GLB1, USP5, KIF5B, FSCN1, TRAPPC8, BSG, USO1, SAMHD1, SORL1, HSPA8, NEDD4, TMEM33, VDAC1, ADGRE3, ANKLE2, MPC2, PPP4R1, UBA6, GCA, MYH11, PLCB2, CTSZ, NDUFS1, CAND1, NEDD8-MDP1, MT-ND5, MAT2B, CEP95, HACD2, PSMD3, ARHGAP1, MAP2K3, BKGD, ATP6V0A1, SERPINI2, CP, CTSD, HS1BP3, SLC75A1, HDGF, PRDX5, EIF4E, UBA7, ZZEF1, PPP2R5A, FNDC3A, PFDN2, CLIC1, CLC, KPRP, TGM1, CPT2, DIAPH1, TM9SF3, APRT, SAMM50, CCT8, KRT19, PTGS2, MYH10, PPT1, PPP1R3D, DPM3, CA1, RALY, IMMT, MAPKAPK2, CFH, ACADVL, JAML, GRN, BLMH, ITGAM, KRTAP10-3, KRT82, PEAK3, TPP2, FPR1, MEFV, DHRS2, GBE1, RAB35, DYNC1H1, SIGMAR1, CHIT1, TTLL12, HDHD2, ANKRD22, PTMA, CEACAM7, RGS19, ANP32A, AFP, PDXK, CUTA, CTSG, PLEC, CD55, SDHA, A2M, VAPB, MAPK1, EIF2AK2, FKBP8, SFRP4, DNM1L, TRIT1, STIM1, COPA, EIF6, CSNK2A1, PREB, PRKACB, MOB4, ACO2, PPL, NLRX1, NPEPPS, STMN1, SERPIND1, TMEM256, CCDC150, ELAVL1, GSTO1, KIF15, SLC25A3, PRPS2, SPCS1, MPDU1, ATP5MF-PTCD1, RPN1, SCPEP1, GFUS, RAP1B, GRHPR, APOC1, PRPF8, ATG7, GAS7, OSTF1, GOT2, PIK3AP1, A1BG, PPP2CA, MYO18A, S100A16, VIM, SULT1A1, GNG5, NDUFB4, PLBD1, PPAN, PITHD1, HABP2, INPP5D, MBOAT2, UFC1, SAMD9, LAMP1, HNRNPU, LYPLA2, CD46, OSTC, HRNR, PFN1, OGFR, STXBP5, STT3A, ECH1, HMGN3, HSPD1, PRCP, STAT5A, ALB, S100P, WDR44, SULT1A2, KHDRBS1, GBP5, G6PD, CASP1, RIPK1, PKP1, ATP6V1H, GSR, TMCO1, BTD, NLRC4, FLOT1, ARPC2, TMEM167A, ITCH, GIT2, MOB1B, LSM7, HEXB, EIF3H, UQCRQ, PSMC2, SNAP23, MYO1G, CDIPT, VAMP8, CCN5, PIP4P2, ADAM10, RPIA, FPR2, GLUD1, DEFA1, ALDH9A1, HNRNPAB, SLC12A9, ALDOC, MINDY1, MYO9B, WDR91, MAPK14, DENR, PSMA6, APH1B, CDS2, SKP1, SNX1, GLRX, LPCAT1, SUMO2, LRPPRC, MAP3K2, LYPLAL1, LASP1, IAH1, DLST, HPGD, OGDHL, ALG3, COX7A2, H1-0, SOD2, HSP90AA1, MYO1E, LARS1, ROCK1, GDI1, BRK1, ISOC2, LAMTOR4, PSPC1, CAPZA2, HDC, TARS1, CTSC, TRIM25, HADH, AP3B2, VAV3, FCN1, DCXR, FKBP4, RASGRP4, SF3B3, ARHGAP45, TIMM13, MVK, TBC1D10C, ARHGAP4, BZW1, CORO7, PSMC5, ISLR2, STAT1, VPS16, ABCB8, DDX1, ADD3, HOOK3, ACAP2, EVPL, AKR1C2, SERPINB10, MXRA7, RBPJ, HSD11B2, TKT, TCN1, DOCK9, RAB3GAP2, RBMX, UBLCP1, CBR1, LGALS3BP, PML, APOBR, HNRNPH1, COL6A1, TAGLN2, PA2G4, ANPEP, QSOX1, KATNAL2, NIT1, PSMA2, ADPGK, NCF1, ARPC4, RIGI, UBE2D4, CREG1, LYN, SASH3, SNX3, TXNDC17, ACOT9, ATP6V0D1, CDC50A, SPN, PSCA, RNASE1, VAPA, MARK2, ACTN1, ACTN4, RAB10, COX6B1, BLVRA, ACAT1, GNAS, TF, PADI4, MT-ND4, MAL2, BRI3BP, ERP29, ZYX, EBP, KRT5, CCT7, TBC1D5, PPP1R7, CHP1, USP9X, CASP4, NCCRP1, H1-10, COPB2, LAMP2, HNRNPL, CAD, LBP, SRRT, RAE1, BCL2L11, IGF2R, TYMP, RPS6KA1, HSPA5, FAHD1, RANBP1, RDX, GLIPR1, COPB1, MAST3, TLR2, RIC8A, NAPSA, EML3, FAH, TIPE2, SNU13, ENO1, ELMO2, RAB4B, SPTB, DPM1, NAGA, RPA3, PIGR, DKC1, CD300LF, SPCS2, CFHR1, SCP2, PSMA3, ACP2, UBE2I, TGM2, STK4, H4C1, ARHGAP25, TXN, CRISP3, LCP2, CSNK2B, LSM6, CNOT9, AP1B1, HEXA, BPIFB1, SNRPD2, VAMP7, SF1, ZC3HAV1, HMOX2, SND1, RAB39A, EEA1, RPL8, LAMTOR5, CD58, MAP2K1, ITGB2, RNPEP, PLEKHO2, GNA13, DCTN2, MAPK15, SPTA1, MT-CO2, NUCKS1, NEK6, MIF, SPTLC1, CLTC, CRKL, RAD23B, TOP1, KDM5B, PFKFB2, SCARB2, CDC37, CD5L, TPM2, COX7C, EPX, ESYT2, EXOC2, ACAD9, KRT78, PABPN1, PDAP1, MYCBP2, RRBP1, SLC67A1, NARS1, GNB3, CLEC5A, TPM3, SMC3, NBEAL2, EPS15, FCGBP, IVL, SPTAN1, GLIPR2, DCAF7, PSMA4, SFXN1, FGD3, RBP4, JPT1, GPX3, TMEM205, HLA-DRA, ATP6AP2, NIT2, ACSL1, CLDN4, IFITM1, ANP32E, IGLL5, CBX5, SUCLG1, KCTD12, NIBAN1, PPM1A, SEPTIN7, COMMD9, EIF2S1, EIF3F, MTCH2, XPO7, CD44, F2, TECR, ADK, DSP, ALDH2, LMAN2, SET, SLC25A10, GM2A, SEC22B, B2M, ORM1, RPLP2, ISOC1, STK38, RAC1, HADHB, APAF1, ATP11B, GRK2, HRG, AP3M2, MAN2B1, RAB2B, OXSR1, USP14, CD47, BTK, EFHD2, CLEC16A, CKLF, RAB33B, SF3B2, LMNA, VPS29, PNN, PPP1R9A, IFI35, DGKA, TACSTD2, PTPN11, SLC25A12, RPS6, PTTG1IP, PGLYRP1, IKBKB, TOR1AIP1, N4BP1, FGG, EIF4A3, EIF4A1, ITM2B, FABP5, TLN1, LDHA, U2AF2, GALK2, GPD2, NQO2, GLOD4, TMOD3, CXCR2, WASHC5, AHSG, SMARCC2, S100A14, NIN, PDCD6IP, CPT1A, HLA-DRB1, CYBB, NUDT21, PSMB8, FLG, ARHGAP9, LTF, RCC2, RAB24, EWSR1, HMGN5, GLB1, NPM1, LST1, C1QB, HINT1, KRT8, MUC4, CDA, PLCG2, LCLAT1, PHGDH, CROCC, ECHS1, ADAR, KRT75, ATOX1, OGA, PRKCSH, CNIH4, GPNMB, PHB1, CFP, PSMA7, RTCB, RAB31, H1-1, PAK2, RER1, GDE1, SKAP2, PIGT, STAT3, YWHAH, NIPSNAP3B, SMC1A, SH3KBP1, RPA1, RELA, ELMOD2, CERT1, NHLRC3, FUCA1, CALM2, ARPC3, CPPED1, GMPR2, SEC31A, APOBEC3B, TIPRL, PLAC8, PABPC1, STBD1, HSPG2, HSPB1, SERPINB1, HK1, C1QBP, ATP1A4, GAPDHS, GBP2, MOB3A, CORO1C, RSU1, ERGIC1, WDR5, FGR, NCF2, MMP8, NME1-NME2, HNRNPA3, SRPRB, ACTG1, LIMS1, CLU, ARHGDIA, PFKM, TAPBP, TUFM, KRT4, KPNB1, APPL2, IDH1, PXN, PRG2, UMPS, ATP5MJ, FGB, WDFY3, SMAP2, SMIM24, TOR1A, ETFA, CS, VTA1, VAMP3, SNRPF, RAB43, STX7, GART, CKAP4, CAP1, KRTAP4-5, ATP5F1A, ERG28, ADGRG3, PLAT, TNFAIP8, SLC17A5, RAB2A, PPA2, ITGB1, GGT1, HNRNPUL2, HTATSF1, ATAD3A, TMEM63A, TUBAL3, ADSS2, TSPO, EEF1G, ARF6, ITGAL, HSD17B4, PSMA8, ICAM3, NHERF1, SAR1A, DCD, NDUFS3, PYCARD, APOD, RPL17, SERPINA5, RPS8, S100A12, CYB561D2, STIP1, SLC2A14, SLC25A20, CCDC93, VPS35, SERPINA9, VAV1, FHL3, AP1M1, RHOG, ANXA3, SIRPB1, RABL6, PDIA3, MSRA, KRT12, SRSF7, MT-ATP8, XRCC5, SLC15A4, SEC63, COX4I1, TCIRG1, AIG1, AGAP2, CYCS, LTB4R, MYO1F, VPS18, SERPINB5, PRRC1, DEFA4, CYSTM1, AK3, PTPA, ANXA10, ZNF512, SPTBN1, SEPHS1, WASF2, TOMM5, SOD3, ABRACL, ACAA1, MYADM, HERC4, RPSA2, EPRS1, ALOX5, UGP2, IMPDH1, ARSA, EZR, NDUFB6, PTK2B, PIK3CD, ATP8A1, MLEC, CCT2, C4BPA, STX11, DDB2, PRSS57, UFD1, CFL1, BLVRB, OSBPL9, KRT9, ETFB, YWHAG, EIF2S2, VCL, PFDN5, PDS5B, NACA, DSG1, RBKS, UQCRC1, PPID, CRABP2, DCTN1, MRM3, PITPNB, IGFALS, MCL1, CASP3, AFG3L2, PPIB, NDUFA8, RPE, MFN2, QPCT, S100A7, ELANE, LSM4, ANXA9, OLFM4, CASP6, CELF2, CARHSP1, TPP1, RAB14, LSM5, MNDA, LXN, GPRC5A, PPIL1, EIF4A2, SRP9, TRAM1, ATG3, IGLL1, TGOLN2, BPNT1, C5, TTN, ALDH3A1, TRAPPC6B, TXNL1, MUC1, GFM2, SCRN2, PSAP, P2RX1, PELO, CYP4F2, GRK6, RBP7, MFSD1, MTMR3, DERL1, FXN, SLC25A24, EVI2B, ELOB, NPTN, DNAJA1, KRT36, CYB5R1, CTSH, TMED4, PRDX2, FN3KRP, IMPA1, PROS1, ITGAX, SPRR3, DYNLL1, CEACAM3, AHCY, TMX3, POR, RTN4, VNN2, DHX15, DCPH1, FIS1, SSR4, CCDC154, PACSIN2, NONO, C1QA, LPCAT2, USP34, PPP1R12A, PMM2, UPF1, PPP3R1, NRAS, COMT, IVD, ASRGL1, S100A4, MESD, MT-CYB, DAZAP1, RPS3, MYL6, WIPI1, PICALM, NDUFB10, SSR1, ARHGEF1, SERPINB6, PSMC4, ZFP36L1, ARPC5, CHUK, NIBAN2, MAGT1, RPS16, TST, PCNP, RASGRP2, CRNN, NXF1, TPK1, ANXA6, NOMO3, ITIH4, SPOUT1, PSMD9, RHOA, ARRB2, ATP1B3, PARP10, ST13, OAS3, NDUFAB1, AHNAK, ATP6V1E1, DLD, ATL3, SDHC, UBXN1, PPP2CB, SEC61B, BASP1, ANXA11, SLC30A7, XRCC6, CNFN, RPN2, UBE2L3, MAOA, GBP6, TSTD1, LACTB, HLA-C, SEC13, ARF3, CANX, TNPO3, CCT6A, NDUFA9, REG1A, ILK, LHPP, GLTP, TPI1, RPS9, ERH, TPD52L2, CD33, ATP5PF, NT5C2, SLC4A1, SACM1L, VASP, CALR, ACADM, PLG, STAT6, SEC11A, ZG16B, SIGLEC5, LAMTOR2, FTL, SNRNP200, EIF3A, ADAM8, APCS, NUP37, DDT, PTP4A2, MX2, FKBP1A, AGR2, DEK, SYNE1, TUBA1C, PCBP4, TET2, HBE1, LNPEP, TMPRSS11B, HMGA1, MSLN, NUP50, PRDX1, PIK3C3, DDX17, PRKDC, AZU1, ERAP1, UBE2NL, MARCKS, LYPLA1, NDUFS2, EIF3I, CLEC12A, PHB2, IPO9, NUP210, ACADS, MTPN, PSMD12, SFN, NDUFB8, CASP14, SUCLG2, NDUFB9, CHI3L1, VCP, PSMB9, MYH14, SLC25A1, SLCO4C1, NUP205, ITIH2, NAP1L1, DEF6, CYBC1, TOP2B, SNRPD3, THEMIS2, TMEM43, NAXE, TGFB1, MT-CO1, LSM3, DENND4A, CALM1, RP2, TRIOBP, PPP2R1B, SDHB, TMED9, PYGL, TPR, RNASE3, ILF3, APOB, IDUA, PRKCB, SYVN1, VMP1, CAPN2, FDPS, CUL2, DPP7, CCDC88B, CORO1B, CEACAM5, GYS2, CLIC3, GAPVD1, H6PD, RPS27, SNRPD1, AP1G1, ANKFY1, ATP5MG, PSMC3, WARS1, MCEMP1, GNPDA1, RPGRIP1L, ALOX5AP, NADSYN1, SYNGR2, DYSF, DDX39B, HBD, STK26, MTCH1, RAB21, STT3B, PTPN1, HSPE1, PTX3, MATR3, DDOST, OSBPL1A, USP39, PTPRO, FUBP1, MYL12A, NUMA1, SELENBP1, COTL1, ATP2A3, ARPC1B, ZMPSTE24, IGSF6, RNH1, CTNND1, STRN, NMNAT1, PRKAG3, SRI, PARP9, TNFAIP2, CDV3, SPG21, PPA1, EIF3K, VAT1, SUCLA2, PSTPIP2, CLTB, COPS8, KRT7, PFDN4, TRADD, CCT3, CYP4F11, LMNB2, STOML2, APIP, FTH1, C9, HP1BP3, CPNE3, KCNAB2, FLNA, LBR, ARF4, SRSF2, NLRC5, PDLIM7, SERPINB4, SH3BGRL, TXNDC5, PSMC1, GATD3, SLK, UFL1, EIF3D, HM13, CUL3, RABIF, LRCH4, VPS51, PRG3, DAD1, TMED10, FARSA, PPP6C, LGALS1, PLSCR1, RPS6KA6, PREP, TICAM2, CTSB, RAB1A, MICAL1, ATP5F1D, FASN, CA4, MTMR6, VSIR, GNA11, CAST, MEMO1, AP3D1, GCHFR, DHX9, ATP5ME, DOCK8, KRT1, GPAA1, PRKCD, FAF2, ERMP1, NAGLU, GLO1, FHAD1, PSME2, PDLIM5, DARS1, ATP5MK, TMX1, TLR8, APEH, UMOD, WBP2, ATP6V1B1, ARCN1, PSME1, NCF4, STAT2, MCTS1, ECI1, TSPAN14, HBA1, NADK, SNRNP70, RCSD1, EML4, EIF4H, RAB11B, SLC9A1, ARHGAP30, MAP7D1, PLEK, USP15, GMPPA, PLP2, AIMP1, MYH9, AIFM1, MOSPD2, ATP6V1A, MYDGF, UBQLN2, ALAD, LAMTOR1, PLIN3, BCAP31, ANXA5, UQCRB, PAFAH1B1, CAPZB, GET3, CLINT1, ASAH1, KRT16, MFSD12, NUDT5, SUN2, LGALS7, WAS, NECAP2, PSMB4, RPH3A, CFB, DMBT1, PREX1, PAFAH1B2, ATP1A1, SCFD1, IST1, FARSB, PTPRJ, CBX1, SERPINB9, PTPN7, SRSF1, CYBA, XPO1, HNRNPR, PSMB1, EML6, RPL6, IFI30, ACP1, HADHA, NANS, RENBP, ATP2A2, MCU, FLII, RPS6KA2, FMNL1, CD53, GPI, DNM3, TBCB, LMNB1, SLC44A1, TIMP2, ELMO1, OTUB1, CCT4, P4HB, VPS4B, FNIP1, GDI2, AK2, EIF3L, ROCK2, THEM6, ALDOA, GYG1, MASP2, PTPRE, HYOU1, ACOX1, C4BPB, RAB32, CPOX, S1PR4, PRKAG1, TBXAS1, OPLAH, LCN2, GPS1, TM9SF2, SERPINA1, A2ML1, WFDC2, RRAGD, CKMT1A, EPS8L1, S100A8, GUSB, SERPINF2, PGLS, TOLLIP, HPX, IMPA2, MUC5B, AIF1, SLC16A3, DENND3, RAB27A, SNRPE, EPS15L1, H3C1, PSENEN, SIGLEC14, PRKAR1A, SOAT1, MACROH2A1, DPP3, YARS1, PARP4, ARL8B, ENTPD1, CSK, PDHB, RAB8B, PNP, M6PR, ENOPH1, IDO1, HNRNPA1, KRT10, LGALS3, ARSB, S100A11, PRIM2, RPGRIP1, SURF4, CSE1L, MGAM, LRRC59, NAMPT, KRT23, APOOL, ANXA7, PRPF40A, GDF15, SNX2, MVP, CXCL8, LEPROTL1, KIF21B, SF3B1, AKR7A2, CORO1A, NNT, GNS, MPST, GYS1, PLTP, PAFAH1B3, HNRNPA0, RNASET2, SYPL1, PEX11B, DNAJB11, SNX27, PHPT1, HNRNPM, TNPO1, C4A, TPT1, PEPD, NR2E3, AGPS, ILF2, GGCT, NFKB1, KBTBD11, IL16, LRRK2, NMI, TALDO1, REEP5, MTAP, RASSF5, CAPN1, IQGAP1, PTRHD1, OFD1, IPCEF1, IRAK3, STEAP4, PTBP1, CR1, MGST1, DOCK2, LGALSL, ARL6IP5, PSMB3, IL1RN, SLC44A2, BRI3, NAA38, GNAI2, ACTL6A, SSH3, NUDT3, SEPTIN9, PSMD6, AIP, HVCN1, SLC8B1, IFIT2, ATP6AP1, SLC35A5, PTPN6, NDUFA11, HMGB1, PRDX6, MANF, HNRNPC, KNG1, MAPK3, PARVG, TMEM50A, GHITM, CATSPERT, JAGN1, LAMTOR3, CBL, ATP6V1C1, ACAA2, TECPR2, AP2B1, PEDS1, EIF3M, STK17B, APMAP, CRYZ, PSMA5, SF3A1, TXNRD1, RBMS1, RPS19, APEX1, ATP6V0C, POTEF, SVIL, HK3, ARG1, PCLO, CEACAM1, RNF213, C5AR1, SSB, RPL12, NRBF2, SOD1, ANXA4, CAPNS1, CD59, FNBP1, PSTPIP1, SNX18, AGO2, OLA1, SLC27A2, SPRR1B, UBQLN1, RAB3D, H2AZ1, RBBP7, TIA1, FERMT3, GPX1, KRT17, AMBP, TTR, IDH3A, ASAP1, PLBD2, PSMA1, LPGAT1, DNAJC5, ISG15, TRIP12, CPNE2, CAT, NUTF2, SYTL1, STOM, ANKRD13A, APBB1IP, RTN3, SERPINB8, NRBP1, ESD, EPHX1, IFI16, ALDH3B1, FCGR3A, NDUFA10, CAB39, LPCAT3, GC, NUDT2, FLNB, NCLN, TAOK3, GSS, CD63, PIK3IP1, GOT1, EEF2, IRF9, MMP9, HSD17B10, PSMB7, LUC7L3, ARHGDIB, MAGOHB, ERLIN2, WASHC2C, COX6C, PRDX4, PTK2, GLUL, RASA2, PARP1, GSTP1, VNN1, SNAPIN, TFRC, NAGK, VBP1, ARAP1, IFIT3, ERLIN1, CNP, LANCL1, ARAF, RNF13, RANBP2, FEN1, BAX, HACD3, ENPP4, CYB5B, NUP155, PSMB5, PGD, CDC42, DUSP23, SLC4A2, CXorf38, PDCD6, PKN1, DGAT1, FKBP3, PI3, MGST2, S100A9, TSN, PFKL, SNRPA, NPC2, ACAT2, RAB11FIP1, RAD21, SH3BGRL3, CYB5R3, SPCS3, VPS11, PADI2, TSNAX, SRRM1, COMMD4, AP2A1, PSMB6, EHD4, CTNNA1, ETHE1, EIF3E, PEF1, PSMD13, ERO1A, CTBS, USP7, GAR1, ME2, HCLS1, ACAP1, SPRR2G, GMFG, PIK3R1, TBCA, ATP5PO, PGP, ANKRD44, SERPINB2, SPEN, CD177, NCOA3, ADD1, KRT15, CCAR2, ARHGEF2, ATP5F1C, ATP13A1, UQCR10, RETN, QDPR, AP3B1, RPL23A, FLOT2, HCFC1, HNRNPUL1, AKR1A1, SIRPA, MDH2, BIN2, PGK1, C1R, PLPBP, GALK1, PIGU, RPS21, DUOX1, KRT18, TM6SF1, AGO4, CD82, VPS26B, WDFY1, RAB5B, TWF2, CLTA, HSDL2, MPO, U2SURP, ACOT13, SLC25A5, ASS1, CRLF3, RAPH1, ACTR3, RPLP1, TBK1, UGGT1, RTCA, ABI1, HSD17B11, AGA, SUB1, TOM1, FBLL1, P2RY13, PACS1, FN1, CSTB, SERPINC1, SERPINB3, NEK9, WDR37, SEC23A, PDCD10, GNPNAT1, COASY, PRKRA, UBA52, ITIH1, PRKD2, MYL1, PPP4C, NID1, SYNCRIP, BTF3L4, SSRP1, RBM14, SDCBP, FGA, DBI, TUBB4A, TMX4, PRKAR2A, WIPF1, VARS1, PPP3CA, AGL, LRRFIP1, MOGS, CTSA, MAP1S, CA2, RARS1, CCT5, WDR1, MBNL1, COX5A, SLC66A3, RAB44, COPS3, EEF1A2, HSPA4, PDK3, ESYT1, PON1, GNG2, PPP5C, PAPSS1, SF3A2, CMPK1, GSTM2, MAP2K2, TSG101, CAMK2D, HNRNPK, AGTRAP, SMCHD1, FBLN1, MAPRE1, BPI, EIF2S3, SRSF3, RACK1, TARDBP, FCAR, VPS26A, SPPL2A, ATP5PB, RASSF2, PSMD11, STK10, PTPRC, ARL8A, ACLY, LYZ, CAPG, PDS5A, LAP3, S100A2, PTGDS, PRPF19, MME, FNTA, SARNP, SRP14, KRT80, THYN1, SYK, PEBP1, TMSB10, LSM2, ACTR2, H2BC18, C7, ADISSP, C1QC, IGFBP7, LTA4H, FKBP5, PGM1, HK2, HMGN1, CPNE1, AARS1, SERPING1, CDK5, IQCC, SCCPDH, MLKL, ANXA1, TKFC, CAPRIN1, PLS3, CD200R1, GANAB, C3, PLD1, IARS2, H2AJ, PSD4, HEBP2, HEBP1, MDH1, BROX, TPM1, MTMR14, SELENOT, RAB8A, IQGAP2, PIN4, CLIP1, SQOR, ADH5, RALB, UQCRC2, PECAM1, GMIP, HSP90B1, MYLK, TP53I3, CEMIP2, RPL30, GCLM, SSBP1, SULT1A3, PDIA6, BANF1, ACSL3, ANP32B, FKBP2, MSL3, HDHD5, LRG1, EML2, OTULINL, RAP2A, ERP44, BUB3, BID, CYRIB, FAM107B, CASP10, PCMT1, PSMB2, GCN1, PLAA, DNAJC13, PCBD2, HBG2, PRTN3, VKORC1, PPP1CA, DBNL, HTATIP2, AMPD3, MTHFD1, STS, CUTC, NRM, PSAT1, HINT3, DECR1, DDB1, GALNS, ITPRIP, APOA1, APOH, PKM, WNK1, COX5B, UBA1, CTSS, CBX3, IFITM10, OLR1, SLPI, HNRNPA2B1, ABHD10, PSMD5, AKAP13, PPIA, EIF3B, DHRS4, HSPA1A, CACYBP, PLAUR, RUFY1, UCHL3, CNDP2, TOR4A, VDAC3, ATIC, HCK, NUDC, PHKG2, HIP1, PLXNC1, TAF15, APPL1, MAPRE2, GAPDH, NSFL1C, ACTA1, DSTN, GSDMD, RAB28, ACYP2, UQCRH, NAV1, STXBP2, CES1, MCMBP, CLEC4D, ARHGEF6, PAICS, STING1, F11R, GRB2, STMN2, SH3GL1, SERPINA3, PSMD7, EHD1, GAK, CYFIP2, RAB18, MBOAT7, CETN2, NDUFA5, COPE, RPL7A, SNRPB, VTN, GGH, PGAM1, ACBD3, HNRNPD, ABHD14B, ATP5F1B, INPP1, FYB1, NMT1, PSMD2, SPTBN4, AZGP1, DYNC1I2, MANBA, ALDH3A2, PDHA1, CFAP54, EFEMP1, ALYREF, DDX3X, UNC13D, ZW10, SULT1B1, SLC12A6, SYNGR1, DNAH9, PURA, CYC1, LCP1, LGALS9C, CD300A, EMB, RGS14, FFAR2, TUBB, RAB7A, LRP2, ATP5PD, GSN, NDUFB3, UBE2M, ABHD5, ANXA2, EEF1D, GALM, KRT85, FBXO6, BST1, ELOC, RNASE2, LSP1, NSF, HPCAL1, CPVL, MFF, ADAM19, PPCS, GAA, CHMP4B, GMPPB, ETF1, PARK7, ALDH4A1, LILRA3, NAPA, COPG1, PCBP2, EIF5A, RO60, CAMP, HSPA9, ARHGAP17, ALPL, KRT2, PTPN12, CNN2, FES, TXNDC12, IDH2, TPD52, ITSN2, MGST3, DDX6, STRAP, TMPO, COPS4, KRT38, ANO10, PCYOX1L, HNRNPH3, CZIB, CPSF6, ATP6V1G1, CNPY3, EXOC7, HLA-DPB1, GALC, UBE2D3, SEC62, EIF4B, CSTA, YWHAE, PSMF1, PGM2, DHRS9, PFKP, TMED2, VDAC2, JUP, RPL13, TAP1, PRAM1, EIF4G2, PDIA4, STX3, RAB5C, CAMK2G, GSTK1, HMGCL, RPL5, HSPA13, HAGH, NUCLEOLIN, EHBP1, HPRT1, PCBD1, SH3BP1, RASAL3
